Paper: PMC9724253 (part 1 of 3)
Gene lists read by software from the paper's tables and supplementary files (Rummagene). Names were converted to human gene symbols, whatever the organism studied; row order is not kept.

Column: 12920_2022_Article_1407.pdf-2-PPI_network_analysis; 12920_2022_Article_1407.nxml--PPI_network_analysis
Caption: most valuable module was identified from the PPI network using MCODE, and the top **2**  Top 24 genes based on the Friends analysis and PPI network analysis-COPS7ACUL3NEDD4KLHL7
Genes (24): ACACA, ADIPOQ, AKT1, ARF1, CD4, COMMD9, COPS7A, CTTN, CUL3, DVL1, ELN, GNL2, KIT, KLHL2, KLHL7, KLHL8, MYLK, NEDD4, NOS3, NSUN2, RRP12, SUCLG2, TIMP1, UCP3

Column: 12920_2022_1407_MOESM1_ESM.pdf-3-LOC440173
Caption: The analysis of the GSE2233**1**  Additional file 1: Supplementary results of gene differential analysis and functional enrichment analysis for asthenozoospermia
Genes (24): ACTN4, ADIPOQ, APMAP, BTLA, C11orf42, EID2, ERMAP, FAM114A1, GABPB2, GPR101, HNRNPU, IL36A, IL9, KCNK13, LYSMD3, ODAM, SCN1A, SKIC2, STK26, TAS2R16, TMC1, TMPRSS11E, ZNF571, ZNF662

Column: 12920_2022_1407_MOESM1_ESM.pdf-5-DBIL5P2
Caption: The analysis of the GSE2233**1**  Additional file 1: Supplementary results of gene differential analysis and functional enrichment analysis for asthenozoospermia
Genes (22): ATP13A1, BEST4, C9orf152, CTSW, DHX29, GSDME, H3C2, KANK3, KIF21B, LAMTOR2, MOS, NCOA5, NRTN, OR7A5, PCDHB2, PCOLCE2, PKD2, SPIN4, TCEAL2, TLE5, YME1L1, ZFP3

Column: 12920_2022_1407_MOESM1_ESM.pdf-8-PBX4
Caption: The analysis of the GSE2233**1**  Additional file 1: Supplementary results of gene differential analysis and functional enrichment analysis for asthenozoospermia
Genes (22): ABCD2, ADAMTS14, ATP4A, ATP6V1G2, COL19A1, FUNDC1, GOLT1B, HBQ1, IFT70A, IRF7, NMUR1, OR11A1, OR2B3, OR2S2, PCBD1, RFXAP, SGTB, SHANK2, SIGLEC9, TSLP, TSPO2, ZDHHC11

Column: 12920_2022_1407_MOESM1_ESM.pdf-9-KRTAP5-2
Caption: The analysis of the GSE2233**1**  Additional file 1: Supplementary results of gene differential analysis and functional enrichment analysis for asthenozoospermia
Genes (25): BBS12, BOK, BTBD18, CD3G, CYP1A1, FKTN, HTN3, HYDIN, KDM2B, LEP, MAGEE2, MED9, MSANTD1, MYF6, NID2, RNPC3, RP1L1, SERPINB2, SKA3, SLC18A1, SP7, SP8, SPINK4, STXBP1, YME1L1

Column: 12920_2022_1407_MOESM1_ESM.pdf-10-COX6A2
Caption: The analysis of the GSE2233**1**  Additional file 1: Supplementary results of gene differential analysis and functional enrichment analysis for asthenozoospermia
Genes (24): ACACA, BOLA3, CENPC, CER1, CST11, CYP4F8, GCHFR, H1-10, HNF1A, HOXD12, HPF1, KHK, KLRG1, LSM2, MAN1C1, MOAP1, NPTN, PCDHGB6, PGLYRP1, SH3RF1, SLC2A2, SLITRK5, UBR7, ZFYVE19

Column: 12920_2022_1407_MOESM1_ESM.pdf-11-UBE2Q2
Caption: The analysis of the GSE2233**1**  Additional file 1: Supplementary results of gene differential analysis and functional enrichment analysis for asthenozoospermia
Genes (28): ADAT2, C1orf56, C20orf96, CCDC24, CKMT1B, DACT2, DDIT4L, DIPK1C, FSIP2, GNG11, GPIHBP1, HOGA1, INA, ITFG2, KRT5, LONRF2, ONECUT1, PIGW, PLEKHA7, POU5F1B, RGS1, RUSC1, SCG3, SLC6A9, SLITRK3, SNTA1, TENT5B, TRIM68

Column: 12920_2022_1407_MOESM1_ESM.pdf-12-HTN1
Caption: The analysis of the GSE2233**1**  Additional file 1: Supplementary results of gene differential analysis and functional enrichment analysis for asthenozoospermia
Genes (22): AFP, AKR7A2, CHMP4B, CLK1, CSGALNACT1, CTCFL, CYP27B1, ELOVL3, GJD2, GMNC, GPRASP2, JAKMIP1, LRRC47, METTL27, N4BP3, NDNF, NUDT13, NYNRIN, RBM4B, SLC17A3, SLC17A8, ZNF738

Column: 12920_2022_1407_MOESM1_ESM.pdf-13-FZD4
Caption: The analysis of the GSE2233**1**  Additional file 1: Supplementary results of gene differential analysis and functional enrichment analysis for asthenozoospermia
Genes (23): ANG, ARSF, AS3MT, BEND4, C1orf53, CEACAM19, COPS7B, DPYS, EFS, EIF2AK4, GABRG2, GPX8, HMCN1, IL12A, ISX, NSUN2, PDCD2L, PDE2A, PF4V1, PTPRT, RGS9BP, SEL1L2, THEM5

Column: 12920_2022_1407_MOESM1_ESM.pdf-14-LOC101928082
Caption: The analysis of the GSE2233**1**  Additional file 1: Supplementary results of gene differential analysis and functional enrichment analysis for asthenozoospermia
Genes (24): ADRA2A, CCDC102A, CCDC69, CHCHD1, COG4, CST7, DRC10, EIF2B1, ERAL1, FASTKD3, GBP3, GNPDA1, IFNB1, LMAN1L, MED15, MYF5, MYO1H, NUP85, OSBPL3, PLXNB3, SCGB2A2, TULP4, USHBP1, UVRAG

Column: 12920_2022_1407_MOESM1_ESM.pdf-17-TCRAVN1
Caption: The analysis of the GSE2233**1**  Additional file 1: Supplementary results of gene differential analysis and functional enrichment analysis for asthenozoospermia
Genes (28): ADGRB3, ASCC2, CFAP47, CITED1, DDX5, DSP, DTWD2, FETUB, GABRG1, GASK1A, GLUD2, GRM3, GRSF1, ITLN1, KCNJ9, LAGE3, MATCAP1, PPP1R16A, PRIM1, SCAMP3, SLC35B3, SOX21, TMEM43, TTI1, XDH, ZNF490, ZNF620, ZNF670

Column: 12920_2022_1407_MOESM1_ESM.pdf-18-CNIH2
Caption: The analysis of the GSE2233**1**  Additional file 1: Supplementary results of gene differential analysis and functional enrichment analysis for asthenozoospermia
Genes (31): AARS1, ACKR4, AKR1C3, AMER1, C8orf44-SGK3, CD8A, CLIC2, CLSTN1, CTRC, CUZD1, CXCL2, DBNDD1, ENPP7, EVPLL, EXOSC9, FAM111B, GREP1, H2BW2, HDHD2, KATNIP, KCNN2, LHFPL3, LRFN5, MAP2K1, MAP3K7CL, PGLYRP2, PPP1R26, RAB3GAP2, SIGLEC11, TRIM5, WDCP

Column: 12920_2022_1407_MOESM1_ESM.pdf-19-ECHDC3
Caption: The analysis of the GSE2233**1**  Additional file 1: Supplementary results of gene differential analysis and functional enrichment analysis for asthenozoospermia
Genes (26): B3GALT1, BPIFA1, CASP14, DEK, FAM110D, FGB, FGFBP1, GALNT12, GLO1, GPR75, KHDC1, KIAA0319L, KLHL26, KRT9, LCAT, LGR5, LYG2, MDFI, PEX1, PPP1R3A, PYHIN1, RPP14, SOX3, WNT9B, ZBTB42, ZNF850

Column: 12920_2022_1407_MOESM1_ESM.pdf-20-AK024936
Caption: The analysis of the GSE2233**1**  Additional file 1: Supplementary results of gene differential analysis and functional enrichment analysis for asthenozoospermia
Genes (24): A1BG, C2CD5, CYP2S1, CYSLTR2, DES, E2F8, FLNB, FURIN, GABRA3, KLK6, MMP21, MRPL12, MTHFD1L, MUC3B, NCKAP5, NMUR2, NR2E1, OR4D1, PRAC2, RGS18, SFTPA2, TAFA4, TMEM255A, UBL5

Column: 12920_2022_1407_MOESM1_ESM.pdf-22-OR51B6
Caption: The analysis of the GSE2233**1**  Additional file 1: Supplementary results of gene differential analysis and functional enrichment analysis for asthenozoospermia
Genes (22): CCP110, CLDN17, EIF1AY, GCM1, GNMT, HROB, HTR7, IBSP, LDHD, LGALS2, MCHR2, MMGT1, PLA1A, PRG4, PTGER2, RHNO1, SPINK7, TLNRD1, TMSB4Y, ZNF233, ZNF34, ZNF646

Column: 12920_2022_1407_MOESM1_ESM.pdf-23-MAP7D2
Caption: The analysis of the GSE2233**1**  Additional file 1: Supplementary results of gene differential analysis and functional enrichment analysis for asthenozoospermia
Genes (23): ARRDC2, BIN2, BRIX1, C16orf54, C2CD2L, CASP7, CEACAM7, CILP, EBF4, ECI1, EEF1AKMT1, GP5, ISOC2, KLHL14, KRT79, OR12D3, OR51I1, RASD2, RDH12, SLC26A6, TMEM51, TOGARAM1, TRMT112

Column: 12920_2022_1407_MOESM1_ESM.pdf-26-SCNN1B
Caption: The analysis of the GSE2233**1**  Additional file 1: Supplementary results of gene differential analysis and functional enrichment analysis for asthenozoospermia
Genes (28): ABL1, C14orf93, CC2D1B, CCDC106, COMMD8, FAM131B, FGF19, GEMIN6, HDDC3, IL17F, KRTAP10-11, LRATD1, MTCL1, NAP1L3, PCMTD2, POP1, PPCDC, REPIN1, SPATA31E1, SV2B, TCF7L1, TGM1, TMEM185A, TRPM4, UCP1, USP13, ZNF234, ZNF711

Column: 12920_2022_1407_MOESM1_ESM.pdf-27-RUNDC1
Caption: The analysis of the GSE2233**1**  Additional file 1: Supplementary results of gene differential analysis and functional enrichment analysis for asthenozoospermia
Genes (23): A1CF, C2orf76, C6orf118, CCKBR, CHL1, COQ3, CTR9, CXCL16, DHFR2, FAT1, HAND1, HOXC11, HOXC8, HSD11B1, KRT13, LZTS3, MFNG, NOA1, NRG4, SUMO3, TOE1, ZFYVE21, ZNF506

Column: 12920_2022_1407_MOESM1_ESM.pdf-28-DDX51
Caption: The analysis of the GSE2233**1**  Additional file 1: Supplementary results of gene differential analysis and functional enrichment analysis for asthenozoospermia
Genes (26): BARX2, C2CD4A, CCL7, DEGS2, DRG2, DUSP12, HSPB2, INSL4, KEL, MED29, MORC3, MRPL13, MSI1, PLEKHH1, POLR1F, PRDM8, PRRT2, RNF126, RPRML, RTN4RL1, RTP4, SLC38A5, SPICE1, SPRED3, TIMMDC1, ZNF749

Column: 12920_2022_1407_MOESM1_ESM.pdf-29-SERPINA4
Caption: The analysis of the GSE2233**1**  Additional file 1: Supplementary results of gene differential analysis and functional enrichment analysis for asthenozoospermia
Genes (28): ARL11, BANF1, C1orf115, CD4, CDKN2C, CLEC4C, DHRS11, FKBPL, GABRA2, GCNT2, GRIK4, IL12RB2, MAD1L1, MDGA2, MRPL22, PIAS3, PRSS36, RAB36, S100PBP, SCRN2, SERPINA9, SERPINI1, SGO1, SOHLH1, SYT2, THAP4, TMEM186, ZMAT4

Column: 12920_2022_1407_MOESM1_ESM.pdf-30-RP11-353N14_2
Caption: The analysis of the GSE2233**1**  Additional file 1: Supplementary results of gene differential analysis and functional enrichment analysis for asthenozoospermia
Genes (29): AACS, COL8A2, DAPL1, DEPDC4, FAM227B, FUCA1, GP9, GPRASP1, HPD, HSD3B1, HTRA3, IFNA2, INTS13, KCNT2, KRT24, LCOR, MICB, MYBBP1A, NPPC, OAS1, PIP5K1C, STAB2, SYCN, TBC1D8B, TM4SF20, TMEM121, UBE2E2, UCN3, ZNF514

Column: 12920_2022_1407_MOESM1_ESM.pdf-32-IKBKAP
Caption: The analysis of the GSE2233**1**  Additional file 1: Supplementary results of gene differential analysis and functional enrichment analysis for asthenozoospermia
Genes (23): AMDHD1, CDCA4, CLEC18C, CLEC1B, FBRSL1, FXYD1, GLS2, KRT83, KRTAP3-3, MPND, PHACTR2, PLEKHA7, PSMD1, PTPRG, RAB43, RASSF10, ROS1, SCRN1, TRMT10C, USH1G, WEE1, ZFAND2A, ZNF8

Column: 12920_2022_1407_MOESM1_ESM.pdf-36-LOC100289061
Caption: The analysis of the GSE2233**1**  Additional file 1: Supplementary results of gene differential analysis and functional enrichment analysis for asthenozoospermia
Genes (29): ARPC3, BLK, C17orf100, CIMIP2A, CLCA1, DNASE2B, FAM169A, FAM174A, FAM91A1, FLG, FRMPD3, GTF2H4, ITGB7, KIF1C, LPCAT3, MT4, NLRP11, PCDHB9, POGLUT2, PTTG2, RAB3A, RAMP3, SNX17, SPIB, STPG3, TAF1C, TMEM52, TRPV2, UBALD1

Column: 12920_2022_1407_MOESM1_ESM.pdf-37-AC004158_3
Caption: The analysis of the GSE2233**1**  Additional file 1: Supplementary results of gene differential analysis and functional enrichment analysis for asthenozoospermia
Genes (28): ARL14EP, C5orf22, CCDC121, CFHR4, CHD8, CNGA4, COL6A5, CPSF4, CXCR2, FAM43A, FOXS1, GOLGA6L6, NCK2, NUS1, PCDHA2, PIP4P2, PLBD1, POU1F1, QTGAL, REX1BD, SCYL2, SH2B1, SULT2B1, TAF1A, TEX36, TMOD2, TRIM22, ZNF783

Column: 12920_2022_1407_MOESM1_ESM.pdf-38-FHL3
Caption: The analysis of the GSE2233**1**  Additional file 1: Supplementary results of gene differential analysis and functional enrichment analysis for asthenozoospermia
Genes (28): ALKBH4, AVPR2, B3GNT2, CCL24, CT55, DELE1, DNAL4, DOCK10, FLII, GRHPR, HMGN2, HS3ST5, IDO1, LIMD2, NDUFB1, PEBP4, PPIL4, RAC2, RCC2, RHOD, RTL8A, SMIM26, SUCNR1, TIMP4, TLL1, VIPAS39, ZAP70, ZNF785

Column: 12920_2022_1407_MOESM1_ESM.pdf-39-SUMF1
Caption: The analysis of the GSE2233**1**  Additional file 1: Supplementary results of gene differential analysis and functional enrichment analysis for asthenozoospermia
Genes (35): ACYP1, AHR, BBS7, BPIFB2, C11orf21, C20orf202, CCL21, CFAP126, DAB1, DGKG, DRAP1, GLIS2, LONP1, LYSMD1, MB21D2, NAGPA, NCF4, NDRG1, NEFH, NTRK1, NUDT4B, NUDT5, POMK, PROX2, RUNX3, SAMD12, SHISA6, STARD13, TBC1D10C, TYROBP, WFDC13, ZNF264, ZNF439, ZNF606, ZNF687

Column: 12920_2022_1407_MOESM1_ESM.pdf-40-PRPS2
Caption: The analysis of the GSE2233**1**  Additional file 1: Supplementary results of gene differential analysis and functional enrichment analysis for asthenozoospermia
Genes (24): ARHGAP11A, CALML6, CD38, CDT1, CLSTN3, CLVS2, CPQ, IRGC, ITPKC, MAGT1, NOS3, PARD6G, PCDHB9, POU5F2, PRKAG3, PRR3, PRSS53, SCGB1A1, SNRNP25, SYTL1, TAS2R7, TOMM34, UBE2Q1, ZCWPW2

Column: 12920_2022_1407_MOESM1_ESM.pdf-43-TRAM1L1
Caption: The analysis of the GSE2233**1**  Additional file 1: Supplementary results of gene differential analysis and functional enrichment analysis for asthenozoospermia
Genes (30): ADAMTS4, BRIP1, C17orf78, CAV2, CENPQ, CLEC14A, CPLANE1, DUOX1, DUOXA1, EIF2S3, FOLH1, FOXR2, GBE1, GMIP, GTF2H2C_2, HIGD2A, KANK4, KRTAP2-2, MGST3, MND1, MTIF2, NEURL1B, PRKCH, RBM28, RPUSD1, SYAP1, TEX22, UTS2B, WNT1, ZNF7

Column: 12920_2022_1407_MOESM1_ESM.pdf-44-SMIM5
Caption: The analysis of the GSE2233**1**  Additional file 1: Supplementary results of gene differential analysis and functional enrichment analysis for asthenozoospermia
Genes (24): CCR8, CLCN4, CLTCL1, COBL, GKN1, GRM8, GRTP1, H2BC17, MIA2, MT-ND4, NEK10, PLEKHM3, PTGR1, RAI2, S100A12, SRSF4, TAAR8, TFAP2A, UBL4A, XAGE2, ZNF211, ZNF354B, ZNF484, ZZZ3

Column: 12920_2022_1407_MOESM1_ESM.pdf-45-FAM188A
Caption: The analysis of the GSE2233**1**  Additional file 1: Supplementary results of gene differential analysis and functional enrichment analysis for asthenozoospermia
Genes (23): ANKUB1, ARMCX6, AZU1, BTN3A3, CIROZ, CLEC3A, DTX1, ENO3, MASTL, NRF1, OR10H3, PADI3, PBDC1, PHF5A, PRAMEF12, SLC35A1, SPECC1, TAOK3, TC2N, TEAD4, TRPM8, UPK3BL1, USE1

Column: 12920_2022_1407_MOESM1_ESM.pdf-46-AP006216_12
Caption: The analysis of the GSE2233**1**  Additional file 1: Supplementary results of gene differential analysis and functional enrichment analysis for asthenozoospermia
Genes (26): ADIRF, C4orf17, CCNH, CMTR2, CPVL, DNAJB7, FAM13B, FASTKD2, HMGN3, IL4I1, ITK, MAPK12, MMP9, OSCAR, RASA2, RRP12, SACK1G, SLCO5A1, TAS2R45, TRIB3, TRIP6, TRMT61B, TVP23C, TYSND1, VMP1, ZNF25

Column: 12920_2022_1407_MOESM1_ESM.pdf-47-OR52A1
Caption: The analysis of the GSE2233**1**  Additional file 1: Supplementary results of gene differential analysis and functional enrichment analysis for asthenozoospermia
Genes (33): AMPD3, ARHGAP35, ATP1A2, B4GALT4, BTBD9, CALML5, CDC50A, CDCP1, CDKAL1, CLASP1, DMKN, GRAMD2A, H1-8, HCRT, INCENP, KCNN1, MRPL20, MSANTD3, MYO16, MYO18B, OLFML1, OR6A2, PLD2, RECQL4, RGS9, RPTOR, SCGB1C1, SLC26A1, SYNGR3, TMEM196, TRIM23, TSPYL2, ZNF33A

Column: 12920_2022_1407_MOESM1_ESM.pdf-48-PPP2R5A
Caption: The analysis of the GSE2233**1**  Additional file 1: Supplementary results of gene differential analysis and functional enrichment analysis for asthenozoospermia
Genes (27): ATG16L1, ATP6V1E1, C5orf15, CGN, DMGDH, DVL1, EYA1, FGF13, IGSF1, IL4, IL5, KCNG4, KIF21A, MRPL19, MYD88, MYOC, OR2W1, OTC, POLQ, PSMD7, RBP3, STK10, SYT5, TENM4, TMPRSS13, TRIM56, ZNF318

Column: 12920_2022_1407_MOESM1_ESM.pdf-49-PKP1
Caption: The analysis of the GSE2233**1**  Additional file 1: Supplementary results of gene differential analysis and functional enrichment analysis for asthenozoospermia
Genes (32): ABCC10, ACIN1, ADAM15, ARHGAP33, ASPSCR1, BLZF1, BTBD19, C12orf76, CCDC14, CEP72, CFH, CNR2, DAAM2, EPOP, FIGLA, FIZ1, GAD1, GLT8D1, GPR45, H2AC6, IFNE, KIR2DL1, MAST3, MECR, PHRF1, PKD2L1, RAB33B, SLC25A38, SLC2A13, SPOP, VAPB, WDR5B

Column: 12920_2022_1407_MOESM1_ESM.pdf-50-LINC00998
Caption: The analysis of the GSE2233**1**  Additional file 1: Supplementary results of gene differential analysis and functional enrichment analysis for asthenozoospermia
Genes (30): ABCA13, ACVR1, AXIN2, CXCR6, GALK1, GPR183, LCE2B, MACROH2A2, MAMDC4, MILR1, MYLK, NLE1, OR4F3, OR5J2, OTUD7A, PAN3, PSMD5, SCN1B, SLC17A2, SLC38A3, SLC4A2, SMR3B, SUOX, SYP, TDRD12, TMEM132A, TRIM35, TUBGCP2, UPK2, ZNF74

Column: 12920_2022_1407_MOESM1_ESM.pdf-51-LINC00824
Caption: The analysis of the GSE2233**1**  Additional file 1: Supplementary results of gene differential analysis and functional enrichment analysis for asthenozoospermia
Genes (29): A2ML1, BCL7B, BICRAL, CCR4, CD72, CDK5RAP1, DDN, DENND1B, ECD, ERICH4, F13B, FBXW8, GPR62, IL19, KIAA1755, KLC4, NKX3-1, OR1A1, PRDM16, RAB25, RHBG, SIRPB2, SPNS2, SUPT4H1, TMEM123, TNNI3, UBE3B, WNT9A, YME1L1

Column: 12920_2022_1407_MOESM1_ESM.pdf-52-LOC102723779
Caption: The analysis of the GSE2233**1**  Additional file 1: Supplementary results of gene differential analysis and functional enrichment analysis for asthenozoospermia
Genes (30): ADAMTS18, AGR2, AIP, ANKS4B, CASQ1, CBY3, CDRT15L2, CEL, CHRDL2, CIRBP, CNBP, HRH4, IFNAR1, KLHL8, LOC728743, LRP3, MGARP, MTPN, NCKAP1, NEUROD4, NKD2, PDIA4, PYCR2, R3HDM2, SH3KBP1, SOX10, STH, TAB1, TRPV1, YTHDF1

Column: 12920_2022_1407_MOESM1_ESM.pdf-53-UQCC2
Caption: The analysis of the GSE2233**1**  Additional file 1: Supplementary results of gene differential analysis and functional enrichment analysis for asthenozoospermia
Genes (36): BIRC2, CNIH1, DLGAP2, ELAVL3, FAM50B, IL36R, INSL6, KLRG2, LNX1, MMAB, MT-ND2, MT-ND6, MUC6, NFU1, OOEP, PHF12, PLAC1, PMEPA1, PPP1R27, PRR32, PTBP2, RIDA, SCN2B, SERP1, SLC10A3, SLC29A4, SOD3, SPC24, STARD7, SUCLG2, TMEM14A, TMEM182, TMEM87A, TSTD1, WFDC5, XRCC1

Column: 12920_2022_1407_MOESM1_ESM.pdf-54-RAB26
Caption: The analysis of the GSE2233**1**  Additional file 1: Supplementary results of gene differential analysis and functional enrichment analysis for asthenozoospermia
Genes (30): AOC2, ATP6V0A2, CRIPTO3, DUSP19, FCSK, GLOD5, GPR132, GPRC5D, IER3IP1, LTB4R2, LYPD5, NDUFC1, NUTM2G, PALM3, PCDH15, PSG6, RNH1, SLCO4C1, SMPDL3B, STAC3, TIGD6, TLCD2, TNPO1, TOP3B, TREX2, TYK2, ZDHHC5, ZNF408, ZNF625, ZNF668

Column: 12920_2022_1407_MOESM1_ESM.pdf-55-ZNF776
Caption: The analysis of the GSE2233**1**  Additional file 1: Supplementary results of gene differential analysis and functional enrichment analysis for asthenozoospermia
Genes (23): ABRA, ADHFE1, DNASE1L2, GPER1, H2AB3, HTR3A, INHBB, MOGAT2, MYORG, NUDT9, OPCML, PITPNB, POM121C, RAB42, RIC1, SETD1A, SH3KBP1, SLC5A10, SMR3B, SUPT6H, TBR1, TOP1MT, ZNF821

Column: 12920_2022_1407_MOESM1_ESM.pdf-56-RP11-217B7_2
Caption: The analysis of the GSE2233**1**  Additional file 1: Supplementary results of gene differential analysis and functional enrichment analysis for asthenozoospermia
Genes (23): ANKRD65, BLMH, C1RL, CNOT12, DNAAF8, EGFLAM, FOCAD, FST, GZMK, INKA1, LY96, MCAM, MCAT, NOSTRIN, OR10H1, OR5P2, PCDH1, PDP2, PSMA3, THPO, TMLHE, YME1L1, ZNF324

Column: 12920_2022_1407_MOESM1_ESM.pdf-57-C1QB
Caption: The analysis of the GSE2233**1**  Additional file 1: Supplementary results of gene differential analysis and functional enrichment analysis for asthenozoospermia
Genes (33): ACADM, ADAM10, BEX4, CACNB3, CALHM2, CCN4, CHAF1B, DCST1, DPP10, ELANE, EVI2B, FKBP1B, IGFBP4, KCNC2, KCTD6, KLHL27, LRIG1, MACIR, MAGI2, MTM1, NKX2-8, OPRPN, PACC1, PCDH11X, PRRC2B, PTAR1, PUS7, RTN2, SEMA3F, SERTM1, SLC19A2, SLC4A1, UTP25

Column: 12920_2022_1407_MOESM1_ESM.pdf-58-IDH2
Caption: The analysis of the GSE2233**1**  Additional file 1: Supplementary results of gene differential analysis and functional enrichment analysis for asthenozoospermia
Genes (27): AARS2, ALDH3B2, AMOTL2, CA5B, CELF3, CHST14, CHST9, DPH7, ESCO1, EXOC8, GJA5, GLTPD2, GOLPH3, ICAM3, LGALS13, LMO4, MT-CO2, MYO18A, SMIM10, STEAP1B, TAS2R14, TBX3, TNR, TRPV6, TTC19, VGF, ZNF143

Column: 12920_2022_1407_MOESM1_ESM.pdf-59-PRAMEF1
Caption: The analysis of the GSE2233**1**  Additional file 1: Supplementary results of gene differential analysis and functional enrichment analysis for asthenozoospermia
Genes (25): AGR3, CCDC117, COMMD10, DFFB, EXOSC2, GNL2, IRF2BPL, MEOX2, NR0B2, NTN4, OXTR, P2RY4, PDE10A, PRAMEF2, PUSL1, S100A4, TEX47, TMEM176B, TMPRSS4, TSGA10IP, TSPAN12, TXLNG, XPNPEP2, XTBD1, ZNF740

Column: 12920_2022_1407_MOESM1_ESM.pdf-60-GNG12
Caption: The analysis of the GSE2233**1**  Additional file 1: Supplementary results of gene differential analysis and functional enrichment analysis for asthenozoospermia
Genes (24): ATXN1L, BLOC1S1, CLDN14, CLEC11A, EIF2B5, ENTPD6, GPR22, KCNK12, KCNN4, KIAA1191, MS4A15, NPHP4, PAX9, POM121C, PSMD1, RAPH1, SBK1, SH3GL1, SLC25A43, SLC35B4, SNRPB, STIL, TOMM7, ZNF587

Column: 12920_2022_1407_MOESM1_ESM.pdf-61-LOC730961
Caption: The analysis of the GSE2233**1**  Additional file 1: Supplementary results of gene differential analysis and functional enrichment analysis for asthenozoospermia
Genes (35): ANKRD13B, ANKRD39, ASAP3, ATP6V0E1, B3GNT8, BCAR3, C19orf81, CAMKMT, CRELD1, DNLZ, FFAR1, FZD3, HTR5A, IRF5, LMOD1, MACROD2, MRPL35, MTUS1, NHERF4, NXNL2, PET100, PILRA, PIM2, SERPINE1, SOHLH2, TACC2, TAPBPL, TP53I13, TP63, TXLNA, VPS33B, WDR73, ZCCHC2, ZSCAN26, ZSWIM3

Column: 12920_2022_1407_MOESM1_ESM.pdf-62-MAML1
Caption: The analysis of the GSE2233**1**  Additional file 1: Supplementary results of gene differential analysis and functional enrichment analysis for asthenozoospermia
Genes (28): AP1S3, ATP6AP1, CCL16, CREG2, CRYBA2, CSAD, CTDNEP1, DDX46, ETFDH, EVPL, FGF22, GCLC, IL27, KIT, LARGE1, LCN1, NMB, PGRMC1, PPP1R3F, PPP4R2, PRSS8, SNRNP35, SOX8, STX1A, TBC1D19, TNFSF10, URB1, ZNF418

Column: 12920_2022_1407_MOESM1_ESM.pdf-63-KIAA0513
Caption: The analysis of the GSE2233**1**  Additional file 1: Supplementary results of gene differential analysis and functional enrichment analysis for asthenozoospermia
Genes (29): ACTG2, AGFG2, AKAP8, C1QC, CALN1, CD300LG, DMRT2, FAM135A, FIBIN, FZD1, GOLPH3L, GRIN2A, KCND3, LOXL2, LY6G6F, MAP3K4, MRPS18C, PAK1IP1, PCSK7, PPP1R14D, RITA1, SLC25A12, TBC1D8, TMEM68, TNFSF18, TNPO2, TRNAU1AP, VCPKMT, ZNF329

Column: 12920_2022_1407_MOESM1_ESM.pdf-64-ITPK1
Caption: The analysis of the GSE2233**1**  Additional file 1: Supplementary results of gene differential analysis and functional enrichment analysis for asthenozoospermia
Genes (31): AGO2, AR, C10orf88, C22orf15, CAPN11, CAPN5, CLCN1, DCUN1D5, FCGR2C, HOXB1, HS3ST3A1, ICMT, JADE1, KMT2D, LAMP2, MAF, MAPK1IP1L, MPO, MSH6, NOCT, PBX1, PRR15L, RPTN, SERTAD2, SLC71A1, SRCIN1, SYTL3, TCTN1, TNFRSF8, TRUB2, ZNF460

Column: 12920_2022_1407_MOESM1_ESM.pdf-65-LOC93444
Caption: The analysis of the GSE2233**1**  Additional file 1: Supplementary results of gene differential analysis and functional enrichment analysis for asthenozoospermia
Genes (27): ANKRD54, CNKSR1, CRACR2A, CTTN, DACH2, DHTKD1, ELSPBP1, FAR1, GLIPR1, GPC6, ISCU, LTO1, MAS1, MESD, NACC1, NONO, PAK4, PREPL, SEMA6A, SLC15A2, SLC25A4, SLC37A2, SMCO4, TBXAS1, TMEM218, TMEM258, TMEM65

Column: 12920_2022_1407_MOESM1_ESM.pdf-66-BC032026
Caption: The analysis of the GSE2233**1**  Additional file 1: Supplementary results of gene differential analysis and functional enrichment analysis for asthenozoospermia
Genes (26): ACTL6B, ARMCX1, ASL, C1QTNF9B, CASKIN2, CUL4A, GYPB, HOXA13, HTR1B, INPPL1, MADCAM1, MESP1, MLPH, P2RX6, PDC, PFKFB1, PPP2CB, PXMP4, RANBP3, SLC2A3, SNRNP70, SOS1, TCEAL9, TRIM69, TSPOAP1, ZNF516

Column: 12920_2022_1407_MOESM1_ESM.pdf-67-COPS7A
Caption: The analysis of the GSE2233**1**  Additional file 1: Supplementary results of gene differential analysis and functional enrichment analysis for asthenozoospermia
Genes (28): ARHGEF37, CCDC124, CR2, CYBA, DPM3, DUX1, ENOX2, GAGE1, HADHA, HOXC10, INTS5, KCTD12, LNX2, LUZP2, NOVA1, NTN1, NUP93, PISD, RPS11, RPUSD2, SACM1L, SLC6A1, SLC6A20, SPEN, TCF12, TCF19, TPBGL, UCP3

Column: 12920_2022_1407_MOESM1_ESM.pdf-68-NFIA
Caption: The analysis of the GSE2233**1**  Additional file 1: Supplementary results of gene differential analysis and functional enrichment analysis for asthenozoospermia
Genes (28): AP2A1, C8orf82, CERS4, CTSK, EFR3A, ETFBKMT, FAM168B, GNGT1, GPR65, KNDC1, KRT35, LRRC8D, MN1, MYCN, NDUFAB1, NKD1, OR5P3, PEX19, PLA2G4D, PPP1R14C, SH2D2A, SLC52A2, SQOR, TMCC2, TPRN, VAMP2, WDR76, ZNF395

Column: 12920_2022_1407_MOESM1_ESM.pdf-69-FGF5
Caption: The analysis of the GSE2233**1**  Additional file 1: Supplementary results of gene differential analysis and functional enrichment analysis for asthenozoospermia
Genes (32): ACOX3, ADCK1, ADRB2, BEX3, CABP5, CFAP47, CLYBL, CS, CTDSP1, CYSRT1, DYNC2I1, ENPP2, KIF4A, KRTAP4-8, LEAP2, METTL5, MPV17, MTRF1, PLA2G2C, PLCB4, PLIN3, PNMA2, ROM1, SDF4, SHISA5, SLC16A6, TAP2, TAS2R3, TMEM209, USB1, XKR7, YPEL2

Column: 12920_2022_1407_MOESM1_ESM.pdf-70-AF131215_4
Caption: The analysis of the GSE2233**1**  Additional file 1: Supplementary results of gene differential analysis and functional enrichment analysis for asthenozoospermia
Genes (29): B9D2, CHRM4, CHRNA10, FAM153A, FCGR2A, FOXP4, HCLS1, HLA-DMB, IARS2, IFNL2, INO80, KIF3C, KRTAP4-1, MRPL32, MRPS26, MTA1, PDHB, RNF130, SERPINF2, SGSM1, SPTY2D1, ST6GALNAC6, STAM2, TLR10, TTC9C, UNK, ZBTB12, ZDHHC14, ZNF793

Column: 12920_2022_1407_MOESM1_ESM.pdf-71-TM9SF3
Caption: The analysis of the GSE2233**1**  Additional file 1: Supplementary results of gene differential analysis and functional enrichment analysis for asthenozoospermia
Genes (36): ACAP3, AJUBA, CCDC12, COQ4, DBR1, DCAF4, FBXO4, FUBP3, GLI4, GSDMC, HOXD1, HTR1A, KCNH3, KCNJ3, LRRC37A2, MESP2, MICA, MIEN1, MRPL33, NSMF, OTP, PAGR1, PAK6, PLA2G2A, PPP2CA, RAB27B, RPS28, RXRG, SEC61G, TECTB, TJAP1, TMEM63B, TTF1, UNC80, ZDHHC16, ZFTA

Column: 12920_2022_1407_MOESM1_ESM.pdf-72-SSTR2
Caption: The analysis of the GSE2233**1**  Additional file 1: Supplementary results of gene differential analysis and functional enrichment analysis for asthenozoospermia
Genes (30): ANKFY1, AURKC, BUD13, CD247, CTXND1, CUX2, CYP27A1, GNB5, GRP, HES1, HMX2, HNRNPA1L2, JADE2, KITLG, LINGO1, MCCC2, NAIF1, NCKAP5L, NKRF, PCLO, PRAC1, PSMB4, PTPRO, RAMP1, SLC45A2, TLX1, TMT1B, TRIB2, TSPAN13, UBIAD1

Column: 12920_2022_1407_MOESM1_ESM.pdf-73-GRTP1-AS1
Caption: The analysis of the GSE2233**1**  Additional file 1: Supplementary results of gene differential analysis and functional enrichment analysis for asthenozoospermia
Genes (32): AMIGO1, ARL5B, BMX, CD5, CLDN16, EPO, ESPNL, GALNT11, GFOD1, GJA4, GTF2I, HIBADH, HIGD1A, HOXD9, ISG15, KLHL13, LTK, MAP3K8, MTFR1, NDOR1, NUBPL, NUP153, ODAD2, PRPS1, RAB2B, RABIF, RAD51AP1, SLC5A4, SYF2, TERF2IP, TMEM134, TXN2

Column: 12920_2022_1407_MOESM1_ESM.pdf-74-LSM3
Caption: The analysis of the GSE2233**1**  Additional file 1: Supplementary results of gene differential analysis and functional enrichment analysis for asthenozoospermia
Genes (29): ACAD9, ALKBH2, ANKHD1, ANKRD18B, CCDC63, CCDC92, CIAO2A, DRD5, FAM151A, KYAT1, LPAR1, LRRC4C, MSMO1, NDRG3, NFE2L3, PLXNA1, PPP3CC, RAB6D, SAFB, SLC17A6, SMAD9, SMIM1, SMTN, TBL1XR1, TGIF2LY, TLL2, TNFRSF1B, TRAF7, ZNF182

Column: 12920_2022_1407_MOESM1_ESM.pdf-75-PIP5KL1
Caption: The analysis of the GSE2233**1**  Additional file 1: Supplementary results of gene differential analysis and functional enrichment analysis for asthenozoospermia
Genes (31): AFMID, AGO1, ATP2B4, CCT8, CRIPT, CYB5A, ELMO1, FOXC2, MPIG6B, NBDY, PIGZ, PLEKHA5, PPP1CB, PPP1R13B, PTK6, RAB5A, RABL3, RILPL1, RPL39, SAP30BP, SLC38A12, SLC39A4, SPRR2G, STARD3, TBC1D4, TMEM132B, TNFSF8, TRIM27, TSPYL6, VPS4A, ZNF275

Column: 12920_2022_1407_MOESM1_ESM.pdf-76-ABRACL
Caption: The analysis of the GSE2233**1**  Additional file 1: Supplementary results of gene differential analysis and functional enrichment analysis for asthenozoospermia
Genes (33): AAMP, ACKR2, ARMC10, CDC42EP5, CFAP46, CHAMP1, COMMD9, DGCR6L, EPB41L4B, FAM120C, FOSL1, H3C6, IMPDH1, IRX2, MAP3K7, MRGBP, MT-CO1, NCBP2, NUP188, OTUD5, PCGF2, PDK4, POLA1, PRR13, SLC36A1, SLC52A3, TAAR2, TIMM29, TMEM234, UVSSA, YEATS2, ZNF146, ZNF169

Column: 12920_2022_1407_MOESM1_ESM.pdf-77-ATP6V0E2
Caption: The analysis of the GSE2233**1**  Additional file 1: Supplementary results of gene differential analysis and functional enrichment analysis for asthenozoospermia
Genes (35): ACP3, ACSS2, ASPNAT, CNDP2, CYB561D2, DCP1A, DGKI, FDFT1, GHRL, GRHL3, H2BC12, H4C11, HBZ, HNRNPD, KCND2, KCNIP1, NOC3L, PDCD7, PLXNA2, PYM1, QTRT1, RPA2, RPRD2, SEMA4C, SLC25A10, SLC29A3, SLC30A9, SORD, TBC1D10B, TP53BP2, TROAP, VPS37C, XPNPEP1, ZG16B, ZNF415

Column: 12920_2022_1407_MOESM1_ESM.pdf-78-CDH22
Caption: The analysis of the GSE2233**1**  Additional file 1: Supplementary results of gene differential analysis and functional enrichment analysis for asthenozoospermia
Genes (25): ADPRHL1, AQP12B, COX14, COX7A2L, DAB2IP, DNAJC16, FNBP1L, HNRNPUL2, HS3ST4, IFT46, KLHL2, KPTN, MARCKSL1, MOB2, MYO15A, NASP, NCR2, RPL10A, SELENOH, SLC25A24, SLC6A12, SYNE3, TCEA3, TNFRSF10C, VPS35L

Column: 12920_2022_1407_MOESM1_ESM.pdf-79-THUMPD1
Caption: The analysis of the GSE2233**1**  Additional file 1: Supplementary results of gene differential analysis and functional enrichment analysis for asthenozoospermia
Genes (26): AKR1A1, ARF4, ARPC1B, ATP5MC1, COX7C, EIF4A3, FAXDC2, GATD3, NME1-NME2, PICK1, RGL1, RNPS1, SPCS2, STRN4, TMEFF2, TMEM161A, TRAF3, TRAPPC6A, TRIM46, TRIOBP, TULP3, UQCRQ, VAPA, WDR82, WDR83OS, YWHAB

Column: 12920_2022_1407_MOESM1_ESM.pdf-80-SUZ12
Caption: The analysis of the GSE2233**1**  Additional file 1: Supplementary results of gene differential analysis and functional enrichment analysis for asthenozoospermia
Genes (30): ARMC5, BBIP1, CEP20, CRISP2, CUL3, DDX20, EVA1C, FAM229B, GSPT2, KLHL7, MRPS18B, MT1F, NDUFA9, NIM1K, NUP210L, PIGP, PLEKHA1, PPP1R10, PTPMT1, RIBC1, RIOK3, RNF148, S100A10, SARAF, SCG5, STOML2, TPD52L3, TPP2, TUBG1, ZDHHC13

Column: 12920_2022_1407_MOESM1_ESM.pdf-81-PSMC3IP
Caption: The analysis of the GSE2233**1**  Additional file 1: Supplementary results of gene differential analysis and functional enrichment analysis for asthenozoospermia
Genes (25): ASB9, CAMK1, CCNA1, CFAP20, CXCL8, DDX3Y, DNAJB4, DPCD, DPH3, ELOA2, GALNT10, GCNT7, GGH, GOLGA6L2, IL13RA2, KNTC1, NAXD, PCNA, PPIL1, PRR9, SH3PXD2B, SPOCK2, TEX29, TPPP2, WFIKKN1
